Source: Rummagene, which extracts columns of genes from supplementary tables. Genes are given as human symbols even where the study used another organism, and not in the table's order.

Genes (13): ACADS ACAT2 CCNA1 CCND1 CCNE1 CPT2 ECI1 GAPDH LEF1 MKI67 PDHA1 PPARA VCAN
Column: 41598_2025_88697_MOESM1_ESM.docx-0-Genes

Paper: PMC11805989
